Paper: PMC10772096
Gene lists read by software from the paper's tables and supplementary files (Rummagene). Names were converted to human gene symbols, whatever the organism studied; row order is not kept.

Column: main.nxml--Plant_communities
Caption: (Appendix 1) and are the most diversified communities based on the Shannon diversity index (**Table 5**)  Structure and diversity parameters of savannah plant communitiesG1G2G3G4G5G6G7G8G9Analysis of varianced.f.FP
Genes (7): BAG6, C6orf47, CLIC1, GPANK1, MSH5, OCA2, PRB3
